Paper: PMC4967350
Gene lists read by software from the paper's tables and supplementary files (Rummagene). Names were converted to human gene symbols, whatever the organism studied; row order is not kept.

Column: v1.xml-Table_2-Gene_Symbol
Genes (17): APTX, ASB3, CAST, CENPS, CRCP, DDRGK1, DNAJC28, EXOC7, FAM20A, ITGB1BP2, LYPLA2, MIS18A, RNF214, RNPC3, SHLD2, STX10, VOPP1

Column: v1.xml-Table_4-Unnamed_6
Genes (8): COL4A1, EGFR, GRK5, KCNE1, NAV2, NFATC1, PLG, SCN5A
